Paper: PMC10946150 (part 3 of 3)
Gene lists read by software from the paper's tables and supplementary files (Rummagene). Names were converted to human gene symbols, whatever the organism studied; row order is not kept.

Column: 12951_2024_2364_MOESM7_ESM.xlsx-DEG-Gene_Symbol
Genes (1602): WSB1 NFKB1 R3HDM4 TAF9 N4BP2L2 WDFY4 ATP5MC3 ARHGAP24 SURF1 ATF7IP2 BAZ1A MRPL11 DDX18 LSR NCF1 CCDC88B CSNK1G2 TMEM165 RPLP1 CUTA PIM3 SOD2 LCP1 ADPGK YTHDF2 ASAH1 YY1 ZBTB24 DDX5 PPP4R3A TMEM156 CYTH1 CSK MOB3A PTP4A1 YWHAE EEF2 CALM3 RABGGTB GPSM3 RASGRP2 WASHC4 WDR83OS RPS14 MTERF4 MICAL3 PSMD2 SHFL SNX8 PGK1 TCF7 BBLN EBF1 TSC22D3 AP3S1 AKNA ITM2B SRSF3 TMEM87A SP3 CDC37 ZNF791 ADAM17 EMB SIVA1 KLHL5 FAAP20 MAGOH IQGAP1 GCC2 RPL39 HSPE1 EIF1B FAM107B HNRNPA3 LONP2 RSL24D1 MED4 CHMP7 PRRC2B ATP5MG SERP1 TMPO PHF3 NDUFV2 CUL3 PPP2R3C RALGPS2 U2SURP EWSR1 RPS29 PSMC6 CCDC50 HADHA ZNF281 BLK SETX PTRHD1 PTPN2 CTNNB1 TANK H4C3 ROMO1 MAZ RBBP7 NASP TCP11L2 DGUOK DDX17 RBM6 RPL35 TBC1D10C GALNT1 RPL12 NSD1 ATOSA VOPP1 TMSB10 SFSWAP RELB HNRNPUL1 ILF3 RBM38 SNRPF SINHCAF MARCHF1 SLC38A2 SUPT5H PRKD3 PDIA6 SYNGR2 HLA-DRA RSRC2 ANKRD44 NAA38 METAP2 YBX3 CTCF GPATCH8 PPP1R2 PTP4A2 S1PR1 TXNIP GTF2I TUFM SCAF11 TMEM9B ARHGEF1 PTBP1 RBM7 ZBTB44 BASP1 YWHAB SNF8 UQCRFS1 ZBTB1 UBE2B ARPC5 PSMD4 CHD7 UBA2 NUP88 BANF1 DDX52 SZRD1 NDUFAB1 SRP19 CACYBP RBIS RPL7A SSR4 FXYD5 B2M SNRPA1 ELF1 MAP1LC3B RPS19 HBP1 DEK MAPRE1 RHBDF2 MT-ND5 POU2AF1 RCN2 USP15 EIF4H SLC38A1 ROCK1 SORL1 ARL4A TRAF4 B4GALT1 PFDN1 PFN1 RPS4X ZBTB7A PABPC1 GNG7 DNAJC8 HNRNPL SVIP SLC2A3 DDIT4 C11orf58 ACP5 UBE2J1 CCNL1 MYLIP PAN3 TACC1 ATF6B RNF7 SECISBP2 TAF1D PNN AFF4 PSMA3 PPP1CC BACH1 MICOS10 APH1A PMAIP1 NFKB2 PSMC1 TUBA1A STX7 CWC15 ZMAT2 PARP14 FAM133B ZC3H15 TMED10 KLF6 OS9 PAIP2 HLA-DRB5 TOR3A RPS5 PRDX6 CD48 TTC17 TRAPPC1 DHX36 ATP5PF TAF10 CYBA PKN1 ATP6AP2 REPIN1 KPNA4 FCMR PSMA1 RPS3 HNRNPK TCP1 EIF2S3 TMEM258 RAC1 RPL34 MT-ND4 CHCHD10 SEC61B PSIP1 UBB MRPS21 TPT1 SLC25A3 ATP2B1 MAN2B1 RPL36 CD22 RPS23 GHITM LRPAP1 RALY TXNL1 PILRB G3BP2 KMT2C UBE2L3 PAK2 OCIAD1 FOXN3 MT-CO1 NIPBL HNRNPH3 CXXC5 TAF15 MEX3C PIP4P1 EIF3I RBM5 FBRS NDUFB4 PA2G4 SUMO3 USP34 HSP90B1 NELFE LAPTM5 COX5A S100A10 COX14 RAC2 HNRNPM PPP2CA ANKRD10 MRPS15 EIF3E CCDC59 TAGAP FBL PSMB6 CENPC TCF25 CHD1 HNRNPC RTF2 COMMD2 ARL5A ELOB PRDX1 RNPS1 IFRD1 RBM8A ASH1L RBBP4 NDUFB10 MTPN RACK1 RPL13A GYPC SRP72 VHL MLF2 HMGN1 NCBP2AS2 COBLL1 TXNL4A USP8 BCL2 SUZ12 SP110 IRF8 PMF1 CREM COPE IDI1 COX6A1 SNRPG ADAR TXN WDR43 TMA7 C9orf78 TSN VCP INPP5D RPL31 PCBP2 MOB1A AP2S1 DUSP2 ANKRD13A NONO FTL CREBRF PRELID1 VIM EPS15 SLC44A2 ACP1 NKTR PLEKHO1 CAST CYCS NOL7 BUD23 ORAI2 IER2 KDM6B MYDGF SRSF7 STRBP RHOF TUT4 CHD2 PGAM1 ATP6V0B PABPC4 LNPEP FIS1 LAMTOR1 SNRPB PDIA3 ELOVL5 PSAP BRD4 SMC3 PSMB1 SMARCA5 SNRPC BRD7 JARID2 HCLS1 PPCS MARCHF6 NPM1 MPHOSPH8 ARHGAP45 RESF1 TOMM7 RPL11 RPL38 PTMA NUCLEOLIN SARAF TGIF1 TAGLN2 RBM3 RNF145 SRM EIF2S2 CSNK1G3 ARLN SNX9 HLA-DPB1 MYH9 RUNX3 CSNK1D BCAS2 NLRC5 PDCD6 SELENOH PJA2 TOP1 ZFP36L1 SAT1 HLA-DPA1 FAM204A WIPF1 ADAM28 BCL7C TSPYL1 TMEM230 PIK3CA ZNF706 BTF3 HNRNPR RNMT RHOB ERP29 REST FAM174C TMEM123 YWHAQ RAB5C AKIRIN2 RAPGEF1 EDF1 USP16 SNW1 JMJD1C P4HB SET RAB7A AIMP1 SRSF2 ATP5IF1 ERH ARHGAP25 TMC6 GGA1 RPS19BP1 AKAP13 FMC1-LUC7L2 CD63 MAPK1IP1L THAP12 RASGEF1B TLE3 FOXP1 LSM14A ATP6V1G1 RPL18A PEA15 ST6GAL1 SPCS2 ANXA11 TMSB4X CLK1 MT-ND4L RBM27 GTF2A2 PHACTR1 ARPC1B SMARCC1 GALNT2 OTUB1 FCER2 CHMP4B METTL9 ANXA7 HLA-B HINT1 COX7B RPLP2 MRPL33 RBBP6 PSMA4 VPS13C CXCR4 USP7 GAPDH LIMD2 COPS9 ATXN2L ABCF1 PPP1R7 RBM17 BNIP3L THRAP3 TNFAIP8 SOD1 ANAPC16 RPS27L RTRAF RSRP1 ARRDC3 SERBP1 LITAF NSRP1 HSP90AB1 PRDM2 COX6C SKIL HEXA CAPZA2 NDUFB2 TNIP1 TPI1 GPX1 ELOC ENSA ALYREF MEF2C NDUFA13 RPS27 WNK1 KLF13 UCP2 C12orf57 NIN ODC1 TMX4 RBM26 CALM1 ARPP19 RPS26 HNRNPDL TRA2A EVI2B RPN2 NDUFC1 TMF1 MS4A1 AKAP9 USP3 GSTP1 NDUFB11 MYL6 SEPTIN6 PRKCB RPS13 MAP4K4 SEC61G GDI2 ITSN2 POLR2J ATP6V1F ISCU HIGD2A PABPN1 UQCRH RPS28 YPEL3 MYL12A MT-CO2 PSMD13 RSF1 CTSZ CLIC1 TP53I13 CDV3 PRDX5 PPP1R15A RPL3 TRABD LSP1 MIER1 DNAJC21 RPA3 HSPA9 COX6B1 CLMB PRP4K THUMPD1 PFKL RWDD1 SIPA1L1 STUB1 PUF60 SON ARID5B SMAP2 ZNF451 RPL27 ALDOA CYTIP COX16 COX7C PSMB7 LSM4 COX19 NUDT3 ACTG1 ATP5F1D GAK AUP1 SCAND1 OCIAD2 SPCS3 PFDN5 NDUFA1 HSPA8 RPL28 KIF5B LPXN SSU72 CALM2 CD47 COPA TRIM28 GUK1 RAP1B JUNB CYB561A3 SF3B5 BZW1 CCDC69 MED10 DENND3 LPIN1 NDUFA5 RPL10A POLD4 FKBP1A HSP90AA1 ICOSLG PHB2 WDR11 UFM1 PIM1 SF1 CD44 PRKRA NCOR1 ANP32B DERL1 CAMLG GPBP1 GLRX5 SYS1 UTY WDR74 TMEM134 RPL27A ATP5F1B ID3 RPL36AL OST4 ISG20 VDAC2 PTPN7 CSNK1A1 PSMB8 CHD4 HLA-E UFC1 NDUFAF8 WASF2 CELF2 CREBBP FTH1 RPS18 SH3BP5 ENY2 RUBCNL ETS1 NFKBIE MT-ND3 PLEKHJ1 HMGB1 KMT2E CNOT7 MDM4 DDX39A PSMA7 TPR BIRC3 ATF4 YPEL5 THOC2 CD74 NCK2 SMIM7 EIF3L WBP11 SYNE2 ZFP36L2 HNRNPU HNRNPD KRTCAP2 NR1H2 RTF1 AURKAIP1 CD40 WTAP RUBCN ZNF331 TBC1D1 CMTM6 ATP5F1A SAP18 PTPN1 SLC25A6 PHF1 ARRDC2 DDOST STAT3 TGFBR2 ZRANB2 ZFP36 HSPA4 RPL4 CNOT2 SFPQ NDUFA11 SLC3A2 UBXN4 CCT4 DYRK2 KRAS NBEAL1 AKT2 WHAMM SRP14 CAPNS1 AP2M1 CAPZB CCNI SEPTIN9 XRCC5 UQCRQ COXFA4 MT-ND6 FNBP1 RHOG MARCHF3 JOSD1 COX7A2 GNA13 TENT5C ZNF75A HLA-DQA1 PPIB DDX3Y SPTAN1 CEBPZ HLA-C EPB41 PELI1 RNPEPL1 IREB2 XRCC6 NUCKS1 FAU SPINT2 STAT6 HSH2D CNBP MKNK2 CORO1A TPM3 SRSF6 TCEA1 MYO9B H2AZ1 SNRNP70 FYTTD1 RPSA EIF4B HECTD1 COX8A ZNF394 BTG1 PDAP1 CCR7 SRRM1 CHPT1 SKP1 MTCH1 RPL22L1 PPP3CA HLA-A RPL8 RPL6 PRPF40A GNPTAB PHKB BUD31 LDHB PGLS POU2F2 NSD3 UBE2G2 ICAM3 SEC11C RPL15 RNASET2 GADD45GIP1 SEC62 H3-3A TAX1BP1 EIF3G TBL1XR1 ATP6V0D1 BLOC1S4 ZC3H7A TYMP SNRPD1 ANP32E BCL7B TRAF5 MORF4L1 CHRAC1 C19orf53 RPL23A UBE2I LMBRD1 FADS3 ANP32A LTB DNTTIP2 GLS EID1 PSMB3 IRAK1 WDR33 ARID5A IER5 CD164 OTUD1 NEMF RPL37A CIB1 SELENOF CD79A RPS27A H1-10 DDX3X FOS APEX1 TLE5 CDK12 NFKBID EIF3M H1-2 PRR13 GRINA ACTB STK17A ARPC5L SLTM NOP56 TMEM50A NOP10 CBX3 GABARAPL2 ZNF274 NOP58 ACTR2 KMT2A ST13 OSBPL8 ATP5MC2 TAPBP EXOSC6 SNRPB2 EIF4G2 SPOCK2 FUBP1 ATP5F1C ANXA6 PPP2R5C BANK1 ARL6IP4 SNX29 ABLIM1 RPS2 SIN3A NDUFB9 CIRSR PARK7 CANX NDUFS6 MPHOSPH10 MRPL23 OGA CSRNP1 RPS24 ATP5MF CYFIP2 RB1 NDUFA2 PCM1 ARID4B DUSP1 YBX1 SNRPD2 MSN RPS15 POLR2I SERPINB9 EIF3H USP9X CALR PPIG EIF3D SMG1 PAWR PPIA SELENOK ARGLU1 NFKBIA RPS9 TRIR NGLY1 TTC14 EEF1D MAPKAPK2 NR3C1 PAFAH1B2 EIF4A2 PLP2 RPL17 DAZAP1 PDCD4 VAPA STK17B RPL41 DHX9 TMEM14B CD81 RPL26 RPL21 SP100 COX4I1 C6orf62 STK24 ARID4A MED6 BCLAF1 BOD1L1 ATP1A1 EIF5B CHLSN CFL1 PSMG2 IFI16 TM2D1 HERPUD1 PSME2 ABR RPS20 SAFB2 EIF5 MIF CALHM6 APLP2 PSMC3 SIK3 HIP1R MAP2K2 GMFG SLC25A5 SLU7 UFD1 POLR1D SSB OFD1 CNOT1 APRT CD82 PNPLA2 DEGS1 SSBP1 ARF5 STRAP BIRC6 EIF4A1 TTC3 PPDPF DDHD1 HMGA1 VEGFB CYBC1 UBTF ZC3HAV1 COX5B GNA12 HNRNPA2B1 MBD2 RAP1A YTHDC1 NARF AP1B1 TMBIM6 SAMSN1 SULF2 IAH1 RSL1D1 PTGES3 SF3B6 SQSTM1 SRSF10 WAC IGLL5 BTG2 ARF1 TBCA DAZAP2 POMP RPLP0 SUMO2 MACROH2A1 MT-ND1 RB1CC1 EIF3F ZNF800 DNAJA1 ATG12 PTBP3 CSDE1 ATM RPL5 DNAJB6 EIF3A RPS25 GGNBP2 ISCA1 DNAJC7 LENG8 SBDS EEIG1 ILF2 CSNK2B LGALS1 ATP5ME TCF4 TNFRSF13C SMIM26 PNRC1 CCT7 APPL1 MTDH KLF2 BPTF GON4L UBE2E3 RPL14 ADRM1 ZNF207 JTB UBE2D3 ILKAP RNF213 PPP1CB VPS51 KRR1 ARFGAP2 GPX4 MYL12B GGA2 RPS4Y1 URI1 RPS6 OAZ1 SREK1 MYC PFDN2 ABCG1 TRA2B LAMP1 CMPK1 RPL22 BBX EEF1A1 BRI3 BSDC1 ATP5MK RPL19 SNRNP200 ZNF395 EIF1AY VAMP2 KHDRBS1 LAMTOR4 PIK3IP1 TMEM243 EEF1B2 SPCS1 PPP1CA RHOA SIPA1 TERF2IP SRP9 DDX6 SS18L2 DDX21 MYCBP2 GTPBP6 SSNA1 CYC1 MFF NDUFB7 SELENOT ATP5PO RFTN1 SSH2 SF3B1 EIF1 RBMX PPP4C PRMT1 ATP5MC1 CD79B SF3B2 GTF3A WIPI2 MDH2 UBALD2 ACTR3 LTAP1 ATP5F1E RGS2 RAN ARF6 AMD1 LAMTOR5 HLA-DQA2 UBE2R2 TAF7 SUMO1 PLEKHA2 NHP2 RBM25 ATRAID SRSF9 KPNB1 RPL7 PSMD7 EIF3B CYRIB SEPTIN7 UQCR10 TNRC6B EAPP RNH1 ZFAND6 HMGB2 BRD2 POLR2C HLA-F CCZ1 PYURF UBXN1 MXD4 GNB1 ASXL1 EMP3 EVL SUB1 SAR1A RPS21 IL4R RAD21 CTSH EIF3K VASP CD99 SP140 CIAO2B PSME1 CHMP4A CDK11A NCBP2 BAX ATP5PB RPL37 LUC7L3 NDUFA10 SYPL1 PLEKHF2 TAMALIN TNFAIP3 RPL10 ADD1 GTF3C6 SMU1 TCOF1 KLHL24 NGDN CD83 TLN1 MBP TLK1 RPL9 RPL13 SECISBP2L IMP3 DRAP1 CAND1 CD53 TRIM38 NEIL1 SMDT1 SPG21 ITGB1 CLEC2B BAZ2A CD19 CARHSP1 NDUFS5 UBC MIS18BP1 ARID1B FKBP8 ATP5MJ KRT10 NEDD8 FXR1 UBE2M RAB11FIP1 ARL4C HNRNPF CDC42 IFNGR2 CIRBP PSMD8 LY9 SSR2 SNX2 EHMT1 TRAF3 CAPZA1 CRIP1 PEBP1 HHEX RPL29 GRK2 SRSF11 KTN1 RPL35A CHST11 TOMM20 MARCKS KDM2A NSA2 CD52 EML4 TMED4 CHMP2A PHIP SMARCE1 TMEM160 MZT2A GADD45B SMARCB1 RHOH MAF1 MAP3K1 ZEB2 DDX24 DNAJB14 NECAP2 EDEM1 CCNDBP1 AKAP17A PPM1K CCNY ELF2 SRSF5 ARHGDIA SERF2 POLR1F VDAC1 HNRNPA1 BCL2L11 CYLD DDX27 RBM39 UPF2 ERBIN SNRPE PRKDC RBM4 ANKRD11 SNU13 PPP1R12A TGOLN2 LRRFIP1 LAPTM4A HNRNPH1 RGS19 PAXX EZR ZFAND5 TOMM5 ANKLE2 CD37 SASH3 U2AF1 MAP2K7 EIF1AX BIRC2 CFLAR PCBP1 CHMP3 PPHLN1 CDC123 ALG13 PSMC5 NDUFA12 H3-3B HNRNPA0 NACA POLE3 POLE4 NUDC HSPD1 DBI ANAPC5 IDS ARL6IP1 ELOF1 HP1BP3 GLTP DAPP1 EMC3 KAT6B JAK1 CTSS ZNF644 COX7A2L DTNBP1 ZMYM2 BACH2 H2AZ2 ZNF292 TNFRSF14 CEBPB NDUFC2 YME1L1 PET100 SMCHD1 SEC11A HDAC7 SRRM2 MAX RABAC1 PSMB9 BAZ2B CD55 TSPYL2 MZT2B PCSK7 MED13L ZEB1 LDHA RPL18 JUN CDC42SE2 PDS5A HLA-DMB RPL30 ATP6V0E1 HLA-DMA SH3KBP1 NOP53 UBE2N JUND RIC3 DNAJC2 GNG5 ATP2A3 RPL32 FBXO7 TRIM44 ATRX AMFR S100A6 SNX3 RPL23 POLR2A UBL5 CASP4 UBA52 TTC19 COMMD6 CCDC12 IRF2BP2 PRPF38B RPS7 RPS11 HVCN1 LSM5 TMEM259 PPP1R10 RNF19A HLA-DQB1 PDE4B LSM7 KDM4B ALKBH5 MANBA DBNL IFT57 ETV6 LSM3 STK4 MATR3 RBM23 ACAP2 ANKRD12 SYF2 ZBTB10 ING3 PKIG MT-ATP8 BLOC1S1 RAD23A RPS16 LYL1 MT-ATP6 C1QBP PPP1R14B IRF1 MSI2 PCF11 ARPC4 PLEKHG1 ARPC2 DDX39B GRB2 RPS15A RPS12 GLIPR1 MRPL20 REL PDE7A CAPG CTDNEP1 AFF3 CELF1 NCOA3 ANKRD49 PCGF5 DPP7 PAPOLA MICOS13 IL2RG OSER1 EIF6 SNRPD3 KDM5A PTPRCAP NAP1L1 USF2 CAMTA1 RPL24 DUS1L IRS2 DDT VPS28 MIDN RAB21 PRPF8 MT-CO3 UBE2D2 RPS8 BRK1 TRAM1 BDP1 ENO1 RBX1 TGFB1 COTL1 TRMT112 UQCRB MCL1 DAD1 MAP3K2 HSPA5 GNAI2 TUBB4B BNIP2 LYST CAMK1D PACS1 PKM CCT2 SESN3 CD69 PDLIM1 RPL36A TOMM22 TMEM248 MAP3K8 PRRC2C ARHGDIB TRAPPC10 IK MT-ND2 SMIM19 GBP4 PNISR RNF168 EIF5A RPS10 SWAP70 LARP7 SH3BGRL CCDC85B TMEM59 POLR2L NPC2 SLC25A36 BCL11A FNBP4 SH3BGRL3 EPC1 HIF1A CHCHD2 PCNP PARP1 ZCCHC10 LYN IL13RA1 ZNF326 ARPC3 MBNL1 FLNA RICTOR KAT6A MRPL54 OGFR RANBP1 FMNL1 RAB30 NDUFA3 RAB14 FUS GOLGA4 DDX46 RPS3A PTPRC YWHAZ NSMCE3 PMEPA1 TLE4 TMED2 HLA-DRB1 HMGN2 CNPY3 SIK1 CNOT6L MARCKSL1 BLOC1S2 CCNC UXT MT-CYB CNN2 DCP1A TSPAN33 NXT1 DDIT3 ORMDL1 MKRN1 REEP5 GNAS DNM2
